Paper: PMC9810328
Source: Rummagene, which extracts columns of genes from supplementary tables. Genes are given as human symbols even where the study used another organism, and not in the table's order.

Column: elife-82558-fig3-data3.txt--AB
Caption: Genes duplicated in the stem-lineage of Cingulata
Genes (129): FRMD8 MANEA FN3KRP PRDX4 PLA2G7 TSN MOB2 TMEM47 ORAI3 NOP58 DERL2 PCGF2 FERMT2 TLE1 PCMTD2 ANP32B PARN PYGM PABPN1 QTRT2 MTF2 MAT2A TCEAL8 ICA1L GGPS1 ATP5MC3 SULT1C3 MAPK1 SRSF11 PCBD2 TMBIM6 ACAT2 LBR ROCK2 RARS2 ADNP2 MIS18A GABPB2 WASF3 PFN1 ZSWIM3 EMC8 AGPAT5 SGK1 RAB8B LAPTM4A NUCB2 AFF1 UCK2 TEAD4 IL1R1 RNF180 STK24 RAB11A PPA1 POPDC3 OTUB1 XKR9 ADNP EIF3F PARVA TCTN3 DDX41 BCKDK ITM2B RAB2A PPFIBP1 WSB2 MB21D2 RTCA COX10 SLC25A3 CTNNBL1 CMA1 TMC8 PJA2 CROT UAP1 SLC46A1 GPN2 STIM2 MAB21L2 ENO1 DIMT1 GCC1 NDE1 PRELID3B SAP30 LEPROT CEP63 CTPS1 PIM1 BCL2L2 SFXN1 DEGS1 ATP5MC1 OCA2 CCR3 CLP1 PSMD6 RAB11B FAU DENND2A LRRFIP2 PRPF19 XPO1 SPARC WASF1 EXOSC9 CEP83 RNPS1 TMEM216 SEC61A1 CYP1B1 PELI1 ANAPC7 TXNL4B PLCG1 SUSD2 PGBD2 CRLF3 SELENOI UBE2E2 TPM2 FBXW2 RPP25L MIEF1 FASTKD4 PCBD1
